Paper: PMC4063274
Gene lists read by software from the paper's tables and supplementary files (Rummagene). Names were converted to human gene symbols, whatever the organism studied; row order is not kept.

Column: NIHMS556880-supplement-11.docx-0-Unnamed_0; NIHMS556880-supplement-11.docx-3-Unnamed_0; NIHMS556880-supplement-11.docx-4-Unnamed_0
Genes (5): BAG3, PHOX2B, PKP2, PRKAG2, RBM20
